Paper: PMC10298503
Source: Rummagene, which extracts columns of genes from supplementary tables. Genes are given as human symbols even where the study used another organism, and not in the table's order.

Column: genes-14-01274.pdf-0-Tumour_Suppressor
Genes (5): MLH1, APC, RBM45, CDKN2A, TP53
